Paper: PMC8684812
Gene lists read by software from the paper's tables and supplementary files (Rummagene). Names were converted to human gene symbols, whatever the organism studied; row order is not kept.

Column: mv-v27-679.nxml--Gene
Caption: The gene informationCPT1αCPT2PPARαMCP-1CXCL1CXCL2CCL5IL-1βIL-6TNF-αGAPDH
Genes (7): IL6, CPT2, GAPDH, CXCL2, CXCL1, CCL2, CCL5
